Source: Rummagene, which extracts columns of genes from supplementary tables. Genes are given as human symbols even where the study used another organism, and not in the table's order.

Genes (10): ALK, BRAF, EGFR, ERBB2, KRAS, MET, NRAS, PIK3CA, RET, ROS1
Column: Table_1.xlsx-Table_S2-Unnamed_2
Caption: clinical data of the patients were collected from the sample database of thoracic surgery (**Supplementary Table S1**)  Click here for additional data file

Paper: PMC10646490
